Paper: PMC9952936
Source: Rummagene, which extracts columns of genes from supplementary tables. Genes are given as human symbols even where the study used another organism, and not in the table's order.

Column: biomedicines-11-00419.nxml--Primer_Name
Caption: in a monoplex format on a 96-well plate. For information on primers used, see **Table 1**  Primer listRPL13A (reference)PPIA (reference)CCR1CCR2CCR4CCR5CCR6CCR7CXCR3CXCR4TLR7TLR9IRF7TCL4 (B2-2)TMPRSS2
Genes (12): CCR1 CCR2 CCR4 CCR5 CCR6 CCR7 CXCR3 CXCR4 IRF7 TLR7 TLR9 TMPRSS2
